Gene lists read by software from the paper's tables and supplementary files (Rummagene). Names were converted to human gene symbols, whatever the organism studied; row order is not kept.

Genes (9): IL7R, CXCR5, SELL, CD44, CD40LG, SPN, CXCR3, CD69, ITGAE
Column: JCMM-23-596.nxml--Marker
Caption: studied CD4+ T cells isolated from BALF and lung tissues of mice at week **1**  The phenotypes of CD4+ T cells in BALFs, lungs parenchyma (LPs), and lung vasculature (LVs)Tissue residenceCD69CD103Chemokine receptorCXCR3CXCR5Effector–memoryCD44CD62LCD127CostimulationPD‐1CTLA‐4CD40LActivationCD43CD25

Paper: PMC6307849
